Paper: PMC7005212
Gene lists read by software from the paper's tables and supplementary files (Rummagene). Names were converted to human gene symbols, whatever the organism studied; row order is not kept.

Column: Table_1.xlsx-工作表1-Unnamed_1
Caption: and acquired 175 genes totally after removing duplicates. The detailed information is provided in **Supplementary Table S1**  Therapeutic targets of gouty arthritis  Click here for additional data file
Genes (8): UGT1A10, UGT1A3, UGT1A4, UGT1A5, UGT1A6, UGT1A7, UGT1A8, UGT1A9

Column: Table_1.xlsx-工作表1-Unnamed_3
Genes (10): ABCG2, ALDH16A1, ALPK1, CD14, CD1B, HPRT1, IL1B, SLC17A3, SLC2A9, XDH

Column: Table_1.xlsx-工作表1-Unnamed_5
Genes (37): ABCG2, AGBL4, APOA1, APOE, ASIC2, CARMIL1, CNTLN, COMT, GCKR, GRIK2, IL1B, IL1R1, IL4, IL6, MAOA, MAP4K2, PDZK1, PIK3C3, PRKG2, PYGM, RASGRP2, RELN, SF1, SGK1, SLC16A9, SLC17A1, SLC17A2, SLC17A3, SLC22A11, SLC22A12, SLC2A6, SLC2A9, TAB3, TLL1, TNF, TTC6, ZIC3

Column: Table_1.xlsx-工作表1-Gene
Genes (165): ABCC1, ABCG2, ADA, ADSL, AGBL4, AGK, AKR1B1, ALDH16A1, ALDH2, ALPK1, APOA1, APOA2, APOC2, APOE, APP, APRT, ARHGAP26, ASIC2, BMP2, CARD8, CARMIL1, CASP1, CCL2, CCL20, CD14, CD1B, CHKB, CLEC12A, CNTLN, COMT, CR1, CRP, CSF1, CSF2, CST3, CTSB, CXCL2, CXCL8, DARS2, DLL1, F2, FABP1, G6PC1, G6PC3, GAD1, GALK1, GCKR, GRIK2, HLA-B, HMOX1, HNF1B, HP, HPRT1, HTR3A, IL16, IL17A, IL18, IL1B, IL1R1, IL1RAPL2, IL1RN, IL4, IL6, IL6R, INPP5D, INS, KLRG1, LPA, LPL, MAOA, MAP4K2, MAPK1, MAPK14, MC1R, MC3R, MC5R, MEFV, METTL6, MMP2, MMP3, MMP9, MUC1, MYD88, MYH9, MYO9A, NFE2L2, NFKB1, NGF, NLRP3, NOD2, NOS2, P2RX7, PDZK1, PFKM, PHKA2, PIK3C3, PIK3CG, PLA2G4A, PLAA, PLAU, PNP, POMC, PPARA, PPARG, PPARGC1B, PPAT, PRKG2, PRPS1, PTGIR, PTGS1, PTGS2, PYGM, RAPGEF3, RAPGEF4, RASGRP2, RELA, RELN, REN, S100A8, S100A9, SEC61A1, SERPINE1, SF1, SGK1, SLC10A2, SLC16A9, SLC17A1, SLC17A2, SLC17A3, SLC17A5, SLC22A11, SLC22A12, SLC22A6, SLC2A6, SLC2A9, SLC37A4, SLC67A1, SRC, SYK, TAB3, TEC, TERT, TGFB1, TIMP1, TLL1, TLR2, TLR4, TLR5, TNF, TNFSF11, TREM1, TTC6, UGT1A10, UGT1A3, UGT1A4, UGT1A5, UGT1A6, UGT1A7, UGT1A8, UGT1A9, UMOD, VDR, WDR1, XDH, ZIC3
